Paper: PMC12353692
Source: Rummagene, which extracts columns of genes from supplementary tables. Genes are given as human symbols even where the study used another organism, and not in the table's order.

Column: fonc-15-1589765.nxml-Table_2-Gene
Genes (8): APC, FAN1, MLH1, MSH2, MSH6, MUTYH, PMS1, PMS2

Column: DataSheet1.xlsx-Supplementary_Table_1-Unnamed_1
Genes (9): APC, EPCAM, FAN1, MLH1, MSH2, MSH6, MUTYH, PMS1, PMS2
